Source: Rummagene, which extracts columns of genes from supplementary tables. Genes are given as human symbols even where the study used another organism, and not in the table's order.

Genes (9): CARD14, IL1RN, IL36RN, MVK, NLRP12, PLCG2, PSMB8, RBCK1, SLC29A3
Column: 1750-1172-8-162.nxml--Gene
Caption: synonyms where available, OMIM and Orphacode numbers, main clinical signs and therapeutic approaches (Table **2**)  Clinical features of rare recently recognized monogenic autoinflammatory diseasesH SyndromeFCAS2OMPPPSORPPSORS2PRPPOROK3ALDDAPLAID

Genes (6): CARD14, IL36RN, MVK, NLRP12, PLCG2, PSMB8
Column: 1750-1172-8-162.nxml--Disease_acronyme

Paper: PMC4016572
